Paper: PMC6733355
Source: Rummagene, which extracts columns of genes from supplementary tables. Genes are given as human symbols even where the study used another organism, and not in the table's order.

Column: evz172.nxml--Gene
Caption: al. 2017. The top ten SNPs with the highest PBSn1 scores are shown in **table 1**  Top Variants Selected by PBSn1AP002806.1LCE4ATRPM3RP11-114J13.1XPR1VWFCENPVARHGAP20AC005154.6SCCPDH
Genes (7): ARHGAP20 CENPV LCE4A SCCPDH TRPM3 VWF XPR1
